Paper: PMC12808199
Gene lists read by software from the paper's tables and supplementary files (Rummagene). Names were converted to human gene symbols, whatever the organism studied; row order is not kept.

Column: 41368_2025_402_MOESM1_ESM.docx-1-Table_S2_The_ABCA1_immunoprecipitation_followed_by_proteomic_screening_by_MS_analysis_1
Genes (8): ENO1 KRT1 KRT10 KRT18 KRT19 KRT2 KRT9 VIM
